Paper: PMC12287490
Gene lists read by software from the paper's tables and supplementary files (Rummagene). Names were converted to human gene symbols, whatever the organism studied; row order is not kept.

Column: 12672_2025_Article_3249.nxml-Table_1-Gene
Genes (23): HNRNPA3, SLC25A4, HSPD1, EEF1D, CORO1C, RPSA, SEC61A1, HIGD1A, PFN1, EEF1A1, ALG5, SLC25A22, DHX15, FECH, HADH, RPS17, ATP6V0C, PPIB, STIP1, CD44, TST, SLC25A6, PSMC3
